Gene lists read by software from the paper's tables and supplementary files (Rummagene). Names were converted to human gene symbols, whatever the organism studied; row order is not kept.

Genes (60): MYT1L STAG1 GPR12 SIM1 KCNJ15 ADNP ODC1 KCNJ11 METTL5 ALMS1 CEP290 ZMYND11 MC3R PHIP SPTBN1 POMC CREB3L3 TRAPPC9 MLC1 FGFR1 PCSK1 SPTAN1 SLC2A2 KIDINS220 GCK PDE4D LEPR DYRK1B ABCC8 MAPK8IP1 ADRB2 WFS1 NTRK2 MC4R GNAS AVPR2 PLIN1 TRIP12 BBS10 BAP1 TNPO2 SOS1 NEXMIF FAT1 CREBBP BBS1 ENPP1 LEP PACS1 PDE11A RPL13 NAA10 SPEN KSR2 LIPE TUB CYFIP2 ADCY3 ANKRD17 ASH1L
Column: biomedicines-13-00756.nxml-Table_5-Gene

Paper: PMC11939864
